Paper: PMC9759920
Source: Rummagene, which extracts columns of genes from supplementary tables. Genes are given as human symbols even where the study used another organism, and not in the table's order.

Column: 13148_2022_Article_1392.nxml--Gene
Caption: with incident diabetes at a nominal p value < 0.01 are shown in Table **2**  CpGs prospectively associated with incident diabetes in a Cox proportional hazards model at a nominal p value < 0.01HR (95% CI)SREBF1PLAGL1HEG1OAZ2ABCG1POP7C6orf136FAM3CZNF747UHRF2TCEB2COMMD7DECR2BSNPRDX5FBXO42
Genes (16): FBXO42, C6orf136, PRDX5, POP7, ELOB, FAM3C, UHRF2, HEG1, SREBF1, COMMD7, DECR2, ZNF747, ABCG1, PLAGL1, BSN, OAZ2
